Source: Rummagene, which extracts columns of genes from supplementary tables. Genes are given as human symbols even where the study used another organism, and not in the table's order.

Genes (1794): SMAD2, CD99, CACNA2D4, THBS4, STC1, IGF2R, NOX1, DNMT3A, MEF2C, NFE2L2, PMEL, JAG1, TCL1A, AMER1, RASAL1, ELANE, DNMT1, CCNA1, CCL17, MAP3K5, IL6, TNFRSF18, NSD3, OTOA, TIGIT, TPM4, IL20RA, GBP1, RPL23, CREB1, KMT2D, CD247, TICAM2, CD244, SERINC1, OPN3, CAMK2B, API5, MUC4, PRUNE1, IFNGR1, PMS2, TLR10, CD36, CXCL2, NOTCH3, HLA-DQB1, NDUFB7, MBNL3, HDAC5, GUSB, APLNR, FZD6, CEBPE, GDF6, GOT1, CMKLR1, NR4A1, RRM2, CASP10, G6PD, TWF1, ITGA3, SPRED1, TNFSF10, LAT, CGAS, RELN, GRIA3, FLT3LG, ADAM12, C3, COLEC12, SPRY1, IL33, U2AF1, XRCC4, IGFBP3, PIK3CG, VEGFA, PDGFD, C4BPA, CXCL9, PTCRA, CXCR3, ATF3, CDKN1B, CD37, FLNC, ZC3H12A, UBB, GATA1, GRB7, SMAD5, MUTYH, PVRIG, CSF1R, CLU, MGMT, TNFRSF13C, IHH, SIGIRR, PAX5, COL11A1, HRAS, FPR2, MPO, NAALAD2, CD200, ALDOA, DNAJC14, TMUB2, FOXA1, RPLP0, LRP1, CDC20, ICAM1, TNFSF8, CLEC6A, AIRE, PLA2G2A, CD38, C1QB, GRIN2B, CYP19A1, S100B, LAMB3, RHOA, PTEN, FCAR, MAP3K12, ALKBH2, TPM1, MAPT, NAT1, DPP4, TLR5, SERPINB2, FADD, LILRB1, FGF13, BAX, CKLF, WIPF1, JUN, ASPG, CDH5, FZD3, TPTE, ACVR1B, POLD4, TP53, RORA, NDUFA6, CD160, APOM, DUSP4, IL13RA2, ELMO1, SLC2A1, TSC1, RELB, SMAD9, SOX9, MLANA, USP9Y, MAPK11, JUNB, CACNA1G, PNOC, BRIP1, IL4, DAB2, KLRB1, OAZ1, MEN1, GDF15, CCL1, DUSP8, NDUFB8, CMA1, TAPBP, SH2B2, FOXL2, IRF7, NEIL1, HOXA9, CD300A, RIPK1, DACH2, NDUFB10, TNFRSF12A, HLA-DRB3, KRT1, IL22RA1, MARCO, ICAM2, MYCN, GADD45A, TNFSF12, TNFRSF10D, IL1RAP, TMPRSS2, LTB, PDK1, CACNB3, FGFR3, CD68, WIF1, S100A8, CCL5, ITGB3, EGF, KDM5C, CXCL3, ITGA2B, MAP2K6, IKBKG, BCL2A1, ADGRE1, DAXX, ISG20, NTHL1, SAA1, CCND3, PURA, CXCL1, EGR2, APP, NCOR2, IER3, S100A7, SOX2, SOCS1, LAMP2, WEE1, CALML5, IKBKE, CXCL8, MLPH, ERG, GAGE1, TTK, TGFB3, MR1, PDZK1IP1, MPL, POU2F2, CALML6, ZAP70, CYFIP2, CCL4, BIRC5, PPP3CA, TOX, TLX1, TERT, KLRF1, EP300, UBE2C, EPOR, HMGN5, HLA-DOA, CMTM4, MASP1, CXCL16, NCF4, NKX2-1, PRR5, PDGFB, RAD51C, MFGE8, SMAD3, CD69, SPRY2, PROM1, FOXM1, IL23R, PUM1, SGK2, SGK1, LIF, NCAM1, ARG2, ERBB2, PRC1, PTCH1, CTAG1B, MTF2, CFP, ATF2, DIPK2B, FN1, CPSF7, IL27, SRD5A2, CTAGE1, GPT, CRP, FGF3, SOCS2, MAPK14, MDM2, SELL, LDHA, TLR1, LAMB4, POLR1B, GPX4, CCL15, ETV4, PTGS2, TUBB, C9, PSMC4, RASGRP2, ITPK1, FAS, DSP, SEMG1, FGFR4, CREB3L1, FGF8, MAP3K20, PAK5, A2M, ELK1, MLH1, FZD9, LAG3, ASL, WNT4, NPM1, IL18, TNFRSF17, ELOB, FOXC1, HLA-DOB, DUSP5, NF2, ID4, LEPR, CDC25A, GRIN1, OSM, IL5RA, BAP1, ECSIT, PPP2R2C, COL4A3, MRPL19, C1QBP, IDH2, PKMYT1, GNAS, LGALS9, NDUFA11, FOS, IGLL1, KMT2C, PPP2R2B, IFNGR2, RPTOR, TGFBR1, H3C10, FUT8, SOS2, IL1R2, ATM, PLA2G4F, EHHADH, IFNG, FZD5, NDUFA2, CD96, PDGFA, H3-3A, CYP8B1, CCNE1, PIN1, CTNNB1, SMPD3, BNIP3L, BID, DTX3L, CAPN2, LILRA5, COX5B, PALMD, KDM6A, OAS3, AXL, COL1A2, AKR1C4, EFNA5, GZMA, CD7, PLAUR, CXCR6, GATA3, MECOM, BMP6, TTR, PITX2, LILRB4, HLA-F, HNF1A, PML, IL21, NKD1, COL3A1, BAIAP3, IL34, NCOR1, IL23A, MS4A1, PIM1, EIF4EBP1, NKG7, IRF5, BST2, MBNL1, STAT6, MSH2, PLA2G1B, NDC80, MAGEA12, BLNK, NDUFS7, TRAF2, ITGA8, TRIM21, IRF9, PLA2G4C, LILRA1, HK1, PGR, COL2A1, HLA-DRB5, FGF16, HDAC4, MCL1, FPR3, ITGB6, ATP2A2, HSP90B1, NFIL3, ENO1, MAP2K4, ANLN, SPOP, FZD7, ZEB2, TNFAIP6, PRKAR2B, DUSP6, NUMBL, C3AR1, PRKACA, ACSF3, SETD2, ATRX, COX6A1, CXXC5, TIE1, IL17RA, FGF22, ASPA, NDC1, CFB, CREBBP, BRD7, PC, MRE11, DUSP2, SF3A1, ROBO4, P4HA1, E2F3, SELPLG, REL, TLR4, OTC, FGF18, COL17A1, CD5, FZD8, CD74, HSD17B8, KYAT1, PHGDH, MDC1, F13A1, RET, SLC16A1, ALCAM, GPI, MED12, FGF21, PRKACG, SELP, IL15RA, IFITM1, PPARGC1A, ITGA7, H3C8, TCF7L1, CUL1, TAF3, TNFRSF10A, COL27A1, RASA4, HIF1A, KRT18, PPL, IL3, STAT4, PIK3CB, HLA-DPA1, NDUFS8, CACNA2D2, HLA-DQA2, SYT17, IL12RB1, MAPK8IP2, NEFL, SERPINB5, MAF, LAIR1, COL1A1, DDIT4, KRAS, KIF2C, NLRP3, TNFRSF14, PRKCE, CCL2, ACTR3B, CSF2, BRD2, SAMSN1, E2F5, PEBP1, RYBP, KRT14, ETV1, SPO11, IRF8, PTPN11, LAMA3, ASNS, TPI1, RXRG, MAP3K13, BBC3, CASP7, HSD11B1, CCL19, ATG10, PGM2, MS4A2, PCK2, FGF4, CBLC, COL4A6, ARG1, CACNA1C, FGF11, HSPA1A, MET, FLT1, THY1, MAP3K14, IL22RA2, MBL2, FANCB, CCL18, HPRT1, ATG12, STAT3, PIK3R1, TLR9, TIAM1, GLI3, SKP2, HERC6, ATP5F1D, EFNA3, NCR1, FUT7, HDAC2, POLB, ACVR1C, ERCC3, RPS27A, SMARCB1, TPR, APOE, DEPTOR, NSD2, C8B, PDCD1, KLRG1, LCK, UQCR10, MMP11, MCM7, SHC1, IL17RB, IL36R, MNAT1, PPARG, BAD, CSF3R, TNN, CCL28, ANGPT1, IL3RA, PLA2G3, IL25, EZH2, NT5E, VSIR, SFRP1, FLNB, NSD1, CD53, PAX3, GADL1, LYN, IL32, FBP1, IFNL2, FGF9, SERINC3, TSPAN7, ITCH, HLA-DPB1, HLA-DRA, DOCK9, HSPA2, TMEFF2, CEACAM8, SSX4, ITGB7, COL6A3, MRC1, ASCL1, CACNG1, IFIT1, HGF, MAVS, DKK1, SLC25A1, IRAK2, MAGEB2, IFNL1, LGR5, TNFSF13B, ALKBH3, INHBA, TNFRSF8, ITGAE, COL4A5, SH2D1A, NFAM1, COL5A2, CACNA1H, TMEM45B, F2RL1, PIK3CD, H3-5, OAT, IGF1, EYA1, TIRAP, HEY1, ERCC2, PTPRC, TNFRSF25, TLR6, NRAS, PHF6, MAPK8, CD22, NOS2, ATP11C, CTLA4, POLR2H, CDH1, EXO1, PARP9, NDUFB4, PRKX, DKK2, RASGRP1, IFI6, ADM, SFN, IL17B, MXI1, ABCB1, APC, PRKCB, ZIC2, BIRC3, KDR, VCAM1, PNMA1, HLA-A, JAG2, NFATC2, PAK3, DLL1, HDC, PDPN, CREB5, ARNT, IFIT3, CDC6, ITGAM, HES1, CD86, CR2, FGF6, CCL22, HDAC6, ROPN1, EGFR, HDAC3, IFNA2, FGF19, TNFSF14, NFKB2, MMP7, MMP9, NUF2, EFNA2, LDHB, FAM124B, STK11IP, SOCS3, MDM4, APOA2, IRGM, IRAK1, WNT10A, APOB, SOD1, FANCE, MAGEC1, NTRK1, CHEK1, PCK1, CCL27, GRIN2A, TRAF3, MMP1, ZNF205, RANBP2, BMPR1B, MAPKAPK2, ANXA1, CDC14B, ETS1, ABL1, TNFSF13, FCGR1A, RIPK3, FCER1A, GHR, NRP1, EIF2AK2, PDCD1LG2, CTSG, RAD51, TNFRSF13B, SLC7A5, ERO1A, PRKAR1B, BAMBI, CD1C, ILF3, GADD45G, CXCR4, SLC11A1, PTGER4, MRM2, MCM4, RBX1, TXN2, LIFR, TXNIP, ANGPTL4, ICAM5, FLNA, ENDOG, FCER1G, REPS1, IL17F, PRKCA, ROR2, DUSP10, ITGAX, CRABP2, VEGFD, CEBPA, TGFBR2, IFI27, AFDN, PKP3, CASP3, COL24A1, LGALS3, AR, BCL10, CCR6, SRSF2, TWIST1, H3C2, KIR3DL3, ITGB2, MAPK12, MNX1, HDAC1, NDUFA1, RPS6, MSR1, IL1R1, IRAK3, IDH1, XPA, HAMP, CCR5, CCL14, FAAP24, CDH3, ANP32B, CD164, LY9, FOSL1, PLCB1, IRF4, UBE2T, LCN2, BATF3, MAPK10, MYB, TBK1, LRP6, RAF1, WNT2B, NOTCH2, IL2RB, POU2AF1, MELK, CDH2, LY96, CD6, CDKN2D, MSH6, SLC39A6, PLA2G5, GMIP, PPBP, SKP1, CD8B, JAK2, POLR2D, FCRL2, ADA, ITGB1, PLAT, ZBTB20, FGF7, TCL1B, TECR, PLOD2, PPP3CB, TNFSF9, RGMB, SYK, DSC3, B2M, MCM2, RIN1, SPINK5, FUT4, WNT7A, WNT11, SIRPB2, ADORA2A, NID2, CCND1, PGF, ITGB4, OLR1, PPP2R3A, WNT16, LAMA5, PDGFC, RFC3, DDX43, PRG2, RUNX1, CD55, SOS1, NECTIN1, MAD2L2, IL1RAPL2, FSTL3, CD209, RUNX1T1, FEN1, DGLUCY, CXCR1, CTSH, JAK1, CSF3, LIG4, EPHA2, CD33, DST, SIN3A, KLRD1, TCF7, CLEC14A, DUSP1, SYCP1, CXCL14, SRR, FZD10, AKT2, PVR, GPC4, PLA2G6, CD80, MCAM, CCL21, BLVRA, PSPH, TDO2, BTLA, CD46, NPM2, IL1RN, POLD1, CD59, FANCG, FOLH1, CREB3L3, TNFSF11, DUOX1, NBN, SPA17, CDK6, PIK3R5, BATF, GABPA, IFNAR1, ITGA6, WNT10B, HLA-DMB, TFRC, ETS2, RSAD2, CCL26, PBX3, YTHDF2, BCOR, PRKAR2A, PBRM1, CIC, FST, LCP1, FGF1, SNAI1, NOG, AKAP1, ME2, IRF2, IL2, LILRA3, ITGAV, MAPK9, PMCH, UQCR11, C7, TNFRSF11A, GNG4, PDGFRB, PRM1, CDKN2B, APOC3, TREM1, WT1, C1S, CD27, VEGFB, GLS, RORC, RNLS, NOS3, SERPINH1, APOC2, LTF, FEZ1, BMP4, MTF1, CASP8, AURKA, MIA, COMP, SPINK1, STAT1, ESR1, L1CAM, NDUFA7, BIRC7, NGFR, RBL2, EGR1, NDUFA13, GADD45B, HHEX, VEGFC, IFNA8, TAB1, SMAD4, NFATC3, NF1, SERPING1, SIGLEC5, STAG2, PDGFRA, TBP, IL10RA, GPSM3, IL18R1, AXIN1, ARNT2, NLRC5, CLEC4A, DEFB134, FGF5, KRT5, MUC1, ATG5, POLR2A, PIAS4, ETV7, NDUFB11, ENG, ENTPD1, CDKN1A, TBX21, CTSW, TNFRSF9, BCL6, SFRP4, TNFRSF1A, CXXC4, SDHA, IRF3, CDH11, GLUL, BMI1, RAD21, CD40LG, ATG16L1, NRDE2, PRKCG, PLK1, XCR1, IL10, IL15, FANCC, GIMAP4, AICDA, CSF2RB, NOTCH1, RB1, NODAL, SLC1A5, GIMAP6, SMO, KRT19, LAMP1, CDKN2C, KBTBD8, RIPK2, LEFTY2, CNOT2, KITLG, COL6A6, HLA-B, SMC3, STK11, CD70, PLD1, SPACA3, RPS6KB1, INPP5D, OAS2, EFNA1, BCL2L1, TRAF6, APOA1, CD3G, CD1B, RRAD, UTY, FLT3, CD163, CXCL13, LAIR2, PSEN1, AXIN2, PARP4, JADE1, CEBPB, DLL4, CHIT1, CD3D, H2AX, NKX3-1, ADGRE5, TBXAS1, KRT17, EPCAM, FANCA, IFI35, ERCC6, ESR2, ST6GAL1, CDC14A, ID2, PLA2G10, PTPRR, MMP3, CDKN2A, RICTOR, MAML2, CD79A, GSK3B, FZD2, HLA-DQA1, IL13, FGF20, RNF43, SERINC5, HCK, JAML, MAGEA1, HHIP, GBP2, OLFML2B, LY86, KLRC1, WNT7B, IL12RB2, FANCF, FOXO4, EIF2B4, CLEC5A, MKI67, FZD4, PTGDR2, RPS6KA6, SHC3, DTX4, CCL24, ITGAL, TRAF1, BTK, SPANXB1, C8A, PSMB2, IL7R, PSMB8, PYCARD, LTBR, ALDOC, PSMB10, ITGA2, PLAU, LRRC32, TRAF7, SMAP1, RPS6KA5, PPP2R1A, COL11A2, APOL6, FLG, GPX1, IL26, UBA7, SETBP1, MFNG, CR1, CTSL, IL7, PRAME, IL9, RAC1, SFXN1, ITK, LTBP1, THEM4, CD274, POLR2J, COX4I1, SERPINA1, CNTFR, RPL7A, IFIH1, BMP7, TNFSF18, SHC2, MX1, CACNA2D1, GZMM, CCL7, LTK, GBP4, HAVCR2, SSX1, MYBL2, CD47, CTSS, GAS1, TLR2, MERTK, AMBP, TLR8, CD207, MLF1, EBI3, TYK2, PYCR1, HES5, ARMH3, CD1A, SHC4, PRLR, HLA-DMA, C4B, GZMK, BST1, JAK3, SNAI2, BBS1, P2RY13, DDB2, NECTIN2, IGF1R, LBP, RHOB, CD44, IL16, CXCR2, NTF3, C5AR1, KLRK1, IFI16, FASLG, TLR7, CACNA2D3, ACY1, SIGLEC1, DEFB1, SELENOK, LY6E, FGF2, HDAC10, THBD, C5, IRF1, SAMD9, IL24, FAP, LRP2, RAG1, TFEB, HDAC11, CACNG4, MAP4K2, MAP3K8, PLA1A, CXCL6, CT45A1, CCNA2, FH, EWSR1, ZBTB16, PARP12, IL1A, POLR1G, CARD9, COX6B1, CBL, SMC1A, TSHR, ARID2, TOP2A, MS4A6A, RAD52, CD63, CD83, LAMA1, TP73, ARID1A, STMN1, C1QA, TYMS, GTF2H3, FYN, GOT2, DTX1, RIGI, CHUK, IL12B, NFATC1, IDO1, WNT3, ID1, CDC7, PLCB4, PLCG2, ABCF1, ATF1, FUBP1, LEF1, IFITM2, CXADR, IL21R, SOX17, MSRB2, RRAS2, MS4A4A, TNR, LOXL2, HLA-E, CSF1, LCOR, SIGLEC8, DKK4, FOXA2, NR4A3, CCL8, CCR2, JAM3, ACTA2, PLA2G4A, SOST, VTCN1, CXCL5, SH2D1B, PBK, CARD11, RBP4, SNCA, MASP2, CCL25, HK2, BRD3, EPO, PASD1, PRDM1, CLEC4E, PFKFB3, TGFB1, E2F4, IL6R, TNFSF15, HSPA6, RPA3, GZMH, DDIT3, LILRB2, NFKBIA, P4HA2, MLLT3, GNG7, AKT1, TAPBPL, NFKBIZ, SLAMF6, IL4R, RAC2, E2F1, KLF4, CENPF, OAS1, CD180, POLE2, NFATC4, EIF5AL1, BMP5, BRCA2, TNFAIP3, BAG1, LILRB3, HACD2, IL22, CDK2, SLAMF1, S100A12, SOX11, CACNA1E, CD8A, WRN, BRD4, BDNF, CLCF1, DTX3, CCR3, DMBT1, SPIB, LTA, TNFRSF1B, TACSTD2, GNAQ, CD58, ATP5ME, HOXA10, NGF, BRAF, MST1R, FCGRT, SOD2, LRP5, CACNB2, WNT6, PRMT8, CCND2, NOS1, SPP1, HMGB1, CEP55, TNKS, NUP107, PGPEP1, CD34, ROCK1, FGF23, CCL13, ACOT12, TXK, MICA, MAP2K2, TFDP1, ICAM4, GZMB, KAT2B, CDC25B, MCAT, LYZ, NDUFA3, IL19, PKM, LILRA4, REN, PTCD2, IRAK4, PRF1, GNA11, FGFR1, UBC, PSAT1, STAT5B, TRAT1, ULBP2, COL4A4, CD1E, SBNO2, CD1D, AQP9, VCAN, IFNAR2, CALML3, POU5F1, MYC, MIF, SLAMF7, IL1B, ICOS, SMC1B, ISG15, NDUFA12, CD40, SRP54, GLUD1, CLEC4C, CD14, IBSP, CD28, TNFRSF10B, BAGE, ARID1B, NR3C1, CXCR5, CD276, ADH4, ALK, IL2RG, SIX1, IRS1, CCL20, PIK3R3, BRCA1, EPM2AIP1, IL2RA, RAB7A, SLC16A2, DLL3, CMTM6, CFI, FGF10, SERINC2, TTPA, CREB3L4, PSMB9, WNT2, CD9, PBX1, WDR76, MICB, BLK, MYCT1, ZBTB32, TAP1, UQCRQ, RELA, CEACAM3, PRDX5, AMH, TAL1, APOA4, CTCFL, FUT5, ASPNAT, CXCL11, IL20RB, CDK1, CASP12, FANCL, PLA2G4E, ASXL1, NDUFB1, PRKACB, FCN1, INHBB, CYLD, CD79B, HOXA11, NUPR1, PLCE1, CD84, LEP, FGF14, C2, FPR1, FGF17, NASP, MAPK1, GNG12, GLI1, TMEM140, RAC3, NANOG, IKBKB, RAD50, FOXJ1, MME, CRLF2, PTPN5, TYMP, TBC1D10B, TAP2, F12, ADH6, LAMP3, C1R, TNFRSF10C, SIRT4, IL17A, ZEB1, SIRPA, MYD88, CEACAM1, CD19, TNFSF4, PTTG2, NOD1, VHL, CEACAM6, ITGA1, GPR160, CCL16, WNT5B, TANK, CD81, CHEK2, MEFV, RFC4, MAP3K7, CYBB, CDKN1C, PYCR2, SF3B1, COXFA4L2, FGF12, PTTG1, NFKB1, PIK3R2, RIMKLB, TNFRSF11B, KEAP1, TOLLIP, CD2, PPP3R2, MAPK8IP1, CD3E, TSLP, CX3CL1, CACNG6, IL13RA1, PCNA, GNLY, ATR, MMRN2, CACNA1D, SOX10, BNIP3, CCNE2, CLEC7A, PSMB7, LAMC3, APH1B, HMGA2, ACVR2A, TGFB2, PPP3R1, ICAM3, PRKCD, MCM5, PRKAA2, MAGEA4, MAPK3, ACTB, HMGA1, CFD, IL12A, GRB2, MAP3K1, JUP, PIK3CA, LEFTY1, PSEN2, CD48, CCR7, ORC6, IL33R, ITGA9, MPPED1, RASGRF2, ITGA5, NFKBIE, TPO, TBL1XR1, AREG, HLA-G, TMEM163, CPA3, TNF, CDC25C, CCNB1, OASL, BLM, CXCL10, HPGD, CACNB4, IL5, SPRY4, NOD2, NTRK2, PRL, SP1, ATG7, CCNB3, LFNG, EOMES, HLA-DRB4, PPARGC1B, TWIST2, IL6ST, CCR1, SPN, PECAM1, IFNA1, BCAT1, PSMB5, PF4, CXCL12, ATOX1, C8G, WNT3A, BCL6B, PPP2CB, FZD1, IL11RA, BMP2, PSMD7, CD4, S100A9, CES3, MIB1, TCF3, TET2, KRT10, ANKRD28, TICAM1, GATA2, SREBF1, CHAD, AURKB, GTF3C1, CCL23, MTOR, COL5A1, RUNX3, FCER2, CASP1, CDK4, SMARCA4, TLR3, RIMKLA, CASP9, LAMC2, FBXW7, STING1, SFRP2, HSPB1, PPP3CC, AKT3, CCR9, IL11, CCR4, ICOSLG, STAT2, TNC, ANGPT2, LRRN3, C6, HELLS, HLA-C, EDN1, FGFR2, SUV39H2, KRT7, CST2, ITGB8, TFE3, SELE, FOXP3, WNT5A, IFIT2, CCL11, PMAIP1, IFT70A, BCL2, TLK2, THBS1, TNFRSF4, IFNB1, CAMP, IL18RAP, ITGA4, RASGRF1, TREM2, BMP8A, GNGT1, CCRL2, PFKM, PYCR3, KIT, PAX8, MAP2K1, MAGEC2, PRKDC, CD24, CCNO, CX3CR1
Column: jci-134-173676-s018.xlsx-BioProbeCountMatrix-TargetName; jci-134-173676-s020.xlsx-BioProbeCountMatrix-TargetName

Genes (1777): SMO, RAD52, CES3, NKX3-1, AMER1, UQCRQ, TPM4, PLOD2, NPM1, WEE1, ITGB7, HERC6, LGR5, ARNT, MUC4, EBI3, BRD7, GPT, ACSF3, LAMA1, FGFR4, MLF1, C8G, PDPN, SKP1, NCF4, IL12RB1, STK11IP, SERPING1, WNT7B, UBE2C, TFEB, DLL4, ANGPT2, CREB3L1, ITK, ATRX, CDK6, PRKCD, BST2, C6, IFNG, TCL1A, CSF3, CD180, HLA-DPB1, CGAS, KRT18, GAGE1, CCR6, HMGA1, NFATC3, OASL, SMC1B, C5, PSMB5, IL12RB2, SMARCB1, HLA-E, IL33, ADM, SHC1, PTCD2, FLNA, TNKS, CXCR1, MXI1, FAP, ACVR2A, FGF14, CYBB, RASGRP1, TNFRSF4, CCR1, ATF2, FANCB, L1CAM, LAMC2, PNOC, NDUFB7, CACNA1D, KIR3DL3, HPGD, HLA-DRB5, SLC2A1, NFE2L2, PTPRC, ITGA9, LEFTY2, SNAI1, NF2, CXCL13, ROBO4, CDKN1B, CD24, LIF, SERINC3, RANBP2, IL7, CACNB3, CPA3, TWIST1, C1R, CD96, VEGFD, TLR3, GUSB, PNMA1, AFDN, LAIR2, PMEL, PIK3CB, LIFR, FBXW7, OLR1, CCRL2, ERCC6, RBL2, LY6E, CXCR3, BMP7, TBXAS1, NECTIN1, CFI, IGLL1, FPR1, S100A12, CKLF, BMP5, IL2RA, HES1, EFNA1, CD99, CFD, IL26, IFNAR2, SRSF2, HIF1A, CCL4, DST, PGR, SAA1, APOL6, ATP5F1D, CBL, SKP2, PSEN2, ME2, PKP3, GZMB, GNG4, MYCN, ADA, NOX1, EPHA2, B2M, H3C10, JAML, SYK, FGF2, WNT3, PBRM1, FGF16, PPARGC1A, STAT4, IFNA2, DUSP10, RBP4, ITGB1, AICDA, COL4A4, FANCF, FLT3LG, CTSG, CTCFL, SGK1, CD2, IL32, FOXA1, MSH2, WNT4, SPANXB1, IL33R, CD40LG, HLA-DOA, NF1, OAS2, CDH5, MAGEB2, EGF, TSPAN7, NUPR1, CYLD, MBNL3, MAD2L2, PIK3CA, KIR3DL2, DDIT3, MASP2, CTNNB1, POLE2, DTX3, SOS2, TNFAIP3, BIRC3, PLAUR, ATM, CTLA4, PLA2G2A, BMP4, CD83, APOB, CXCR5, RIPK1, CASP9, FOXA2, MMRN2, ECSIT, COL24A1, ERG, RGMB, MDM2, NT5E, IL5, BAP1, CCNO, SIGLEC5, IDH2, C9, IRAK3, COX6B1, TTPA, EGR1, TNFRSF13C, CCL22, BIRC7, LTF, NFKBIE, ATP11C, LY9, WNT16, ACVR1B, LRP1, MAGEC2, ATR, PRAME, ERCC2, P4HA1, IL6, ASCL1, GLUL, RPTOR, G6PD, ANKRD28, ARID1B, SOX17, DKK2, CCL8, IRS1, IL9, SSX1, RAC3, IL6ST, TAL1, MRE11, MAP3K13, IL13, TNFRSF1B, ZEB1, FLNC, CST2, KLRD1, ACTR3B, MAPK12, CHIT1, CRABP2, ITGAM, TAP1, IL15, IL5RA, ALKBH3, IL18RAP, SBNO2, IL16, HLA-G, RELA, MME, ABCF1, TERT, CCR3, A2M, CT45A1, PVRIG, CEACAM6, PSMB7, IL4, TMEM45B, MSRB2, PTGS2, PPP2R3A, CDKN2B, MYD88, TAPBP, CD86, STAT2, LILRA3, FBP1, LTK, EZH2, TRAF1, TCF7, CCL7, MAPKAPK2, LTBR, SFRP1, GSK3B, MLPH, CHUK, SFRP4, LRRN3, CD209, SELP, VTCN1, LILRA5, TLR7, IL22, ROPN1, SERINC2, IRF9, MIF, NOTCH3, VCAN, ASXL1, TNFRSF10C, CXCL6, C5AR1, SPRED1, ULBP2, PDGFA, TCF7L1, GLI1, TGFB1, PCK1, PARP4, SREBF1, TNFRSF10D, EFNA2, NUF2, SHC3, COL11A1, CD46, LTB, LAG3, SMPD3, SLC25A1, BMP6, C8A, KLRG1, FOXM1, EIF2B4, S100A9, CD22, PLCE1, POLR2D, MTOR, CD200, CCL11, PIK3CD, STING1, COLEC12, CTSS, CD38, PRKAR1B, NOS2, TUBB, USP9Y, UTY, AQP9, ENG, TBK1, CD8A, ICAM2, TP53, WIPF1, TNFRSF11B, POU2F2, XRCC4, CDK2, JAM3, DSC3, TRAF7, LYZ, MEF2C, HEY1, HSP90B1, MERTK, CALML6, FANCL, SOX2, MAP3K1, SMAD4, PLA2G4E, RASAL1, FLT1, IL19, NPM2, ACTA2, TIGIT, CXCL8, DEFB134, MED12, CD164, SFRP2, PTTG1, GNLY, CDK4, ATOX1, HES5, CXCL1, ARG2, CD160, KRT1, RASGRF1, IRAK2, GRB7, FCGRT, C1QA, PIK3CG, PEBP1, HNF1A, ASPNAT, IL1RN, NTHL1, UBB, SLC7A5, GADD45B, FPR3, TIE1, HAMP, ETV7, TLR4, CCL19, PRKAR2A, CDH2, GNAQ, IRAK4, PIK3R2, PARP9, RAB7A, EIF5AL1, PLA2G10, PPP2CB, TNFSF12, TSC1, MPL, RPS6, FGF5, EFNA5, CACNA1E, RPA3, MSH6, FLG, HAVCR2, KLRF1, BAX, CD1B, PTPN5, HMGA2, IFNA8, CIC, ID1, CD9, HOXA10, LAMP3, PTGDR2, CCL17, NR4A1, WRN, PLAU, TNFSF13, LEFTY1, ALKBH2, VEGFA, PSMC4, FGF6, EPCAM, SF3A1, PDCD1LG2, RHOB, POLR2A, SELENOK, CLEC4C, SPN, UQCR10, MICB, CCND3, DTX1, CCR9, THBD, CXCR2, CHAD, GNAS, ACTB, CCR5, GNG7, MAPK8IP2, RELB, FOSL1, CACNA2D1, MLH1, ORC6, ELMO1, FZD8, PPARG, OPN3, ZBTB16, LEPR, CCNB1, MRC1, CCL2, FZD5, NDUFS8, IFI27, CD5, TNFRSF14, RFC4, PRM1, MAP2K2, TPI1, BTK, IFNL1, COL3A1, WNT5B, COX6A1, IHH, CD207, CD44, IL12B, GLUD1, COL17A1, BCL2L1, CD3E, CD68, CHEK2, APH1B, PRKAA2, GZMM, LRP2, RAD50, CAPN2, RUNX1T1, MAP3K14, FZD7, GRIN2B, MS4A4A, MSR1, DKK4, MAPK3, IL20RA, SLAMF7, PSMB10, IFNA7, BID, MLANA, PRKCB, COL1A2, MAPK11, AKT2, SH2D1B, CD28, PC, FZD6, CDH11, TNFRSF17, DOCK9, TMEFF2, CLEC4A, MS4A6A, H2AX, SDHA, NSD1, ESR2, PAX5, EOMES, FUBP1, ADAM12, LY86, FGF9, APC, PGF, NOG, GPX4, PMCH, ESR1, IL1RAP, PSEN1, DNMT3A, FST, TLR1, POLR1G, NOD2, ZNF205, CD247, IRF8, IL2RG, SERPINH1, CCR2, RORA, PLA2G1B, MMP1, NTF3, CEBPE, ISG20, FASLG, MAPK1, SOCS2, OLFML2B, KIT, DDX43, IFNA1, CCL18, NDUFA2, EGFR, APLNR, IER3, ATP5ME, IL10, CD3G, DMBT1, FCAR, ZBTB32, NFIL3, CD40, ITGAX, ELK1, DKK1, REPS1, CLEC7A, KLRC1, CD37, BCL6, HMGB1, AXL, IL10RA, SOS1, LEP, IFNGR2, ENO1, APOA2, NDUFS7, CEACAM3, COMP, BAD, TGFBR1, THBS1, IL3RA, HPRT1, GRB2, CCL16, CD300A, HLA-DRB1, ILF3, MCAT, CR2, MPPED1, EXO1, CCL21, EGR2, ENDOG, JUNB, ERO1A, E2F4, POLB, IDO1, MMP11, TNFSF8, NBN, ITGB3, FANCC, PRG2, JUP, TGFBR2, CASP3, SIGLEC1, GDF15, MTF1, MAPK10, NUMBL, TPR, IL25, RPS6KA6, FEZ1, TRIM21, NSD3, CXXC4, CDC25C, PMS2, CTSW, PASD1, IL17RA, CDC14A, HDAC4, F12, PYCR1, GPI, GADD45G, ITGB4, CTSH, PYCARD, MAP2K4, FCRL2, CARD11, COX5B, PDCD1, C7, NOD1, ITGA5, GRIN1, THBS4, MAPT, ETV4, HLA-DRA, ASPG, AKT1, BRAF, RET, TLR10, AURKB, IFNGR1, IL17RB, MR1, TAP2, IL36R, TNFRSF11A, CLCF1, KYAT1, MAPK8IP1, ITGA8, ANGPT1, NOTCH2, NFKB1, IFT70A, SLC16A2, CCNA1, JAG1, PTCRA, MRPL19, CMA1, SIRPB2, CACNG4, PALMD, MUTYH, CACNA2D3, NCOR1, RSAD2, FN1, IL21R, PPP3CA, IGF1R, RPLP0, TNFRSF10B, FH, BCOR, TCL1B, TANK, GZMK, CXXC5, IDH1, TMEM163, TYK2, MET, CX3CL1, NDUFB8, MAP3K5, TNFSF15, BNIP3, S100A8, CLEC14A, TNFRSF12A, ATF1, IL7R, BLK, SLC11A1, EP300, GDF6, STK11, HDAC2, SMARCA4, TGFB2, ATP2A2, PAK5, CCL1, PRKCE, CD4, CD58, PECAM1, CD79A, HLA-B, TLK2, DUSP1, C1QB, RIGI, NEIL1, NKD1, OTOA, MAP3K20, IL17F, GNGT1, RPL23, CDH1, TRAF2, SHC4, CDKN2A, HLA-DQB1, HDAC11, XCR1, NDC80, RIPK2, HDAC3, CFP, REN, CEACAM1, DSP, TSHR, HMGN5, LAMA5, TECR, GADD45A, IL23A, CFB, C4BPA, SELL, MCM5, PPP3CC, GPR160, PDGFRA, HELLS, NDUFA7, ZAP70, TYMS, CEBPB, FUT4, CDC6, CD81, DUOX1, MTF2, IGFBP3, FAAP24, POU2AF1, PPBP, SMC1A, BTLA, PYCR2, TOX, MMP9, MAP3K12, PLK1, LCN2, TFRC, DUSP2, IKBKG, LILRB4, CD8B, CLU, GMIP, NAALAD2, OAS3, NCOR2, BNIP3L, PTPRR, TNFSF10, IFNAR1, STAG2, IFIT1, DUSP4, BMP2, PLD1, CACNA2D4, RB1, APOE, H3C8, DUSP6, IL6R, RNF43, FOS, IFITM1, ITGB6, MMP7, RIPK3, CD1E, GTF2H3, CXCL12, CEP55, TBP, WIF1, BBC3, BMPR1B, CDC25B, HDAC10, NCR1, HSPB1, ANP32B, ID4, RPS6KB1, RELN, MS4A1, SH2D1A, CACNB4, RRAD, LRP5, NOTCH1, TWIST2, NLRP3, CXCL9, YTHDF2, MARCO, SMAD5, FOXP3, MAVS, SPO11, DEFB1, NDUFA3, CALML5, IL27, NDUFA12, ABL1, CCNA2, LYN, DAB2, AKR1C4, SGK2, ITGA4, PPL, MPO, SIX1, TNFSF4, ICAM1, LDHB, NTRK2, PRKACA, STAT3, ITGA2, TOP2A, IKBKB, TNN, PRF1, PPP2R1A, ELANE, NASP, POLD4, PPARGC1B, ZEB2, MAGEA4, NRP1, CSF1R, DGLUCY, CD19, DIPK2B, FGFR1, VEGFB, IRF4, LBP, NEFL, SLAMF1, FOXO4, CD7, FGF22, EPM2AIP1, FANCE, CASP7, SIGLEC8, MNX1, TFE3, NR3C1, NR4A3, IL18, IL11, WNT5A, AMBP, ITGAL, UBC, WNT6, PRKX, TNFRSF8, PLA2G5, RAC2, WDR76, FOXL2, IKBKE, APOA4, CCL20, MASP1, SOD1, SLAMF6, NUP107, RIMKLB, ASPA, PRKAR2B, RPS27A, NDC1, FUT8, PGM2, SRR, CREB3L3, GBP1, CARD9, IFNB1, PRUNE1, PHGDH, MUC1, TTK, ATG7, CSF3R, SYT17, CEACAM8, PML, DACH2, TNF, IRAK1, CD63, PCNA, WNT7A, LFNG, COL6A3, CD276, CALML3, IFI6, IL4R, PRKCG, IL23R, MBNL1, CACNG1, CXCL16, CASP10, FANCA, NDUFB10, MYCT1, IL20RB, BLVRA, TRAF3, PAX3, C1S, CD53, TNFRSF1A, CACNA2D2, IL34, WNT2, OTC, HLA-DRB4, RNLS, ASL, GLS, ERCC3, SETD2, COL5A1, SPP1, RAD21, GRIN2A, LIG4, RRM2, HK1, GAS1, THY1, GATA2, CBLC, ITGA3, ITGA2B, ARID1A, PRR5, BATF, CD3D, GPSM3, LAMC3, SOX11, COL5A2, NFATC1, KMT2D, IL12A, AXIN2, PLCB4, CACNB2, CRLF2, IL13RA1, LGALS3, MAML2, CD14, XPA, FZD9, TNFSF11, CPSF7, DDIT4, STC1, PAK3, GOT2, SNAI2, KRAS, IL21, RASGRF2, WNT11, MAP2K6, TNFSF13B, BCL2, TRAF6, PSMB9, MECOM, SNCA, AREG, AXIN1, AMH, MCAM, GBP2, NFAM1, MAF, TCF3, IFIH1, ITPK1, SMAD3, KAT2B, HDAC6, CD163, HLA-DPA1, DTX3L, S100B, ADH6, OAS1, ZC3H12A, DUSP8, CD59, IFIT3, ICAM4, HCK, RHOA, HSPA2, SHC2, MAPK14, STMN1, HOXA11, TNFRSF9, RXRG, GRIA3, PRDM1, ABCB1, PTTG2, NDUFA11, CYP8B1, TNFRSF10A, ATG12, PSMB8, PTPN11, TNFSF9, TICAM1, IGF1, BCL6B, CCL14, HDAC5, FGF17, CXCR6, H3C2, HOXA9, TET2, PLA2G4A, GADL1, MEFV, KDM6A, CCL25, JAK1, CNOT2, FLNB, MLLT3, CD84, ENTPD1, CX3CR1, ATF3, CCL28, LAMB4, TLR5, WNT2B, CXCL11, FADD, BMI1, SAMSN1, RAG1, NSD2, PPP2R2C, SPINK1, PFKM, ITGB2, PUM1, RAD51C, CEBPA, HSD17B8, PTCH1, MYC, CRP, HDC, API5, RUNX1, BRCA1, STAT1, GHR, KDR, POLR2J, KDM5C, NDUFB4, RIMKLA, CD6, FGF1, HLA-C, IL2RB, VHL, PDGFRB, ANXA1, RAD51, FUT7, SPA17, LAT, CNTFR, TMEM140, HGF, PARP12, FAS, FAM124B, CXCL14, IGF2R, SETBP1, PRMT8, PLA2G3, ICAM3, CSF2, BRIP1, CCL26, TSLP, IL22RA1, CLEC5A, ZIC2, TAPBPL, DLL1, E2F5, KIF2C, TLR6, PVR, PROM1, MGMT, SEMG1, KEAP1, IRF7, CCNE1, ITGA1, PSPH, RPL7A, APOA1, OAZ1, EIF2AK2, INPP5D, MAGEA12, JAG2, LILRA4, CDKN2D, CAMP, SERINC1, ERBB2, TBC1D10B, PIK3R5, CD1A, PLA1A, LCP1, EPO, DAXX, HRAS, CCR7, SLC39A6, CCL23, CDH3, PDGFB, SMC3, LAMB3, KLF4, CREBBP, MX1, MNAT1, FPR2, TREM1, PRKDC, FOLH1, NFKB2, GLI3, IL17A, HLA-DMA, PHF6, FGF21, H3-5, NRAS, PRKCA, CD74, SMAD9, MFGE8, CD48, REL, CCND2, F2RL1, HHIP, POLR1B, CLEC6A, KBTBD8, CXCR4, TMUB2, EPOR, CTSL, FZD10, DEPTOR, TLX1, TLR2, PLCB1, C1QBP, SPOP, CACNG6, BMP8A, SOX10, ARG1, MDC1, TACSTD2, MS4A2, C3, PDGFC, CCL24, SFXN1, MCM2, WT1, PAX8, EFNA3, CD33, OAT, UQCR11, RICTOR, FUT5, CCNE2, CD47, ITGA6, COL27A1, FCER1A, LTBP1, NDUFB11, S100A7, FZD4, CREB5, PBX3, TYMP, TBX21, ANLN, TXNIP, GPC4, BCAT1, PSMD7, HLA-A, PIM1, MAPK8, IFIT2, IL11RA, ST6GAL1, SPRY1, SIGIRR, FGF3, PRLR, MAP3K7, CDC7, IFI16, LILRA1, PPP3R2, GTF3C1, FGF10, TAF3, SUV39H2, IL13RA2, NLRC5, ALK, BAIAP3, FGF20, ITCH, CSF2RB, SPRY4, ADGRE1, HK2, NFKBIZ, ARNT2, ETS1, BRD2, TPM1, DLL3, PIAS4, CD274, MBL2, SERPINB2, KRT7, CD70, ELOB, CENPF, CAMK2B, NRDE2, ALDOC, PYCR3, PLA2G6, FGF13, INHBB, IL1R1, HSD11B1, COL11A2, CXCL5, PGPEP1, SFN, LCOR, BRD3, KLRB1, MYB, INHBA, COL4A5, PDZK1IP1, KMT2C, SF3B1, FGF12, ADORA2A, FZD3, SPINK5, UBA7, NOS1, JUN, SOCS3, C3AR1, NODAL, TMPRSS2, FCN1, TNC, VSIR, KITLG, NGF, FGF7, NECTIN2, LILRB2, STAT6, SELE, CR1, CHEK1, KRT10, PITX2, APOC3, MELK, COX4I1, PLCG2, WNT3A, COL4A6, PRC1, BATF3, POU5F1, CD244, CCL13, EHHADH, CREB1, BAMBI, NDUFA6, FZD2, CREB3L4, SP1, MKI67, CCND1, TRAT1, BST1, FGFR3, TIAM1, IL15RA, CDKN1C, GNA11, NGFR, TWF1, LAMP1, STAT5B, PBX1, LAMA3, NDUFB1, SLC16A1, TLR8, COL2A1, TAB1, SOCS1, LDHA, CLEC4E, TNFSF14, CACNA1H, FEN1, LTA, PSMB2, FGF23, HSPA1A, COL1A1, LAMP2, SIRPA, GATA3, BLNK, CCL15, BBS1, COL6A6, IFITM2, POLD1, PLA2G4F, MST1R, GPX1, NDUFA13, GZMH, WNT10A, CMTM4, HHEX, FYN, CD1D, CD36, MCL1, AURKA, CDC20, CXCL10, GZMA, PIN1, CDC25A, CYP19A1, THEM4, HLA-DQA2, HLA-F, GABPA, MCM7, GNG12, RBX1, FCER1G, CCL5, GOT1, PLAT, SIN3A, PMAIP1, POLR2H, KRT14, JAK3, NKG7, MYBL2, LRRC32, DDB2, TDO2, IRF5, NFATC2, SERPINB5, LILRB3, LAIR1, ITGA7, TOLLIP, CD27, ITGAE, CTAGE1, SOX9, CD1C, AIRE, CMTM6, FGFR2, TPTE, PRL, HACD2, ZBTB20, ICAM5, SELPLG, CASP8, JAK2, PKM, ITGAV, CXCL3, ETV1, LILRB1, MICA, NAT1, SRP54, IL1RAPL2, PRKACB, SERPINA1, VCAM1, IRGM, DTX4, BRD4, NCAM1, DNMT1, IL1R2, SYCP1, CXADR, GIMAP4, IRF2, LEF1, WNT10B, PIK3R3, SOD2, MAPK9, SPIB, FOXJ1, MMP3, P4HA2, HDAC1, F13A1, TLR9, CYFIP2, CD34, BRCA2, MDM4, TIRAP, FZD1, ATG16L1, TP73, MAP2K1, EYA1, IL24, FCER2, FLT3, APP, AR, CACNA1G, BAGE, TXK, RPS6KA5, TTR, ITGB8, PPP3R1, P2RY13, PURA, BLM, TNFRSF25, CACNA1C, ACOT12, SMAD2, CASP12, CCL27, JADE1, DUSP5, PDGFD, PRKACG, CDC14B, KRT19, FGF11, RUNX3, ACVR1C, RASGRP2, TNFRSF13B, OSM, FOXC1, TXN2, CCNB3, NTRK1, APOM, E2F3, MEN1, UBE2T, RAC1, HLA-DRB3, ROCK1, CDK1, SIRT4, C8B, IL22RA2, IL3, PIK3R1, SMAP1, MFNG, LY96, SRD5A2, BAG1, TNFSF18, SH2B2, KRT5, COXFA4L2, CMKLR1, IL1A, COL4A3, SERINC5, IFI35, FGF4, TNFAIP6, MCM4, NOS3, IRF1, PFKFB3, TGFB3, CXCL2, SAMD9, PTGER4, RRAS2, NKX2-1, ARID2, NDUFA1, PLA2G4C, ATG10, ARMH3, MIB1, FANCG, CDKN1A, ETS2, LOXL2, CD80, MAP4K2, NFATC4, IL17B, IL1B, HLA-DMB, EDN1, PRDX5, IBSP, E2F1, SPRY2, RORC, BDNF, ROR2, CSF1, ATG5, BIRC5, FGF8, BCL2A1, RFC3, PKMYT1, CD79B, MAGEC1, HLA-DOB, ADGRE5, KLRK1, ISG15, SLC1A5, NID2, HLA-DQA1, DPP4, CCR4, PDK1, LCK, VEGFC, PPP2R2B, RAF1, TREM2, IRF3, ICOS, SPACA3, TFDP1, TNR, CD69, GATA1, NFKBIA, IL18R1, CASP1, TPO, MAGEA1, PBK, MAP3K8, CD55, RIN1, FGF18, PSAT1, PF4, MRM2, ID2, LRP6, AKAP1, ALCAM, EIF4EBP1, RYBP, TBL1XR1, TNFRSF18, GIMAP6, FGF19, DNAJC14, GBP4, FSTL3, CUL1, C2, SOST, PCK2, AKT3, EWSR1, ANGPTL4, ADH4, IL2, PPP3CB, CDKN2C, BCL10
Column: jci-134-173676-s018.xlsx-BioProbeCountMatrix-HUGOSymbol; jci-134-173676-s020.xlsx-BioProbeCountMatrix-HUGOSymbol

Paper: PMC10940085 (part 1 of 3)
